Paper: PMC13047905
Gene lists read by software from the paper's tables and supplementary files (Rummagene). Names were converted to human gene symbols, whatever the organism studied; row order is not kept.

Column: v1.xml-Table_3-Gene
Genes (17): ABCC8, ASPA, BCKDHB, BLM, CFTR, CLRN1, CYP27A1, DLD, ELP1, FANCC, G6PC1, GBA1, HEXA, MCOLN1, NEB, PCDH15, SMPD1
